Paper: PMC11388765
Source: Rummagene, which extracts columns of genes from supplementary tables. Genes are given as human symbols even where the study used another organism, and not in the table's order.

Column: main.nxml-Table_2-Gene_Mutated
Genes (11): NPM1, CEBPA, FLT3, RUNX1, DNMT3A, WT1, TP53, IDH2, TET2, KIT, IDH1
